Paper: PMC13147954
Gene lists read by software from the paper's tables and supplementary files (Rummagene). Names were converted to human gene symbols, whatever the organism studied; row order is not kept.

Column: IMT2-5-e70117-s001.xlsx-S11-Unnamed_6
Genes (1500): A2M, AADAC, AARD, ABCA10, ABCA6, ABCA8, ABCA9, ABCB5, ABCC2, ABCC9, ABHD14A, ABHD5, ABI3BP, ABLIM1, ACHE, ACKR2, ACOX2, ACP5, ACSL5, ACTA2, ACTG2, ACTN1, ACVRL1, ACYP1, ADAM12, ADAM19, ADAM28, ADAMDEC1, ADAMTS1, ADAMTS14, ADAMTS15, ADAMTS16, ADAMTS2, ADAMTS5, ADAMTS6, ADAMTS7, ADAMTS8, ADAMTSL2, ADAMTSL3, ADAMTSL4, ADARB1, ADCY3, ADCY7, ADCYAP1R1, ADGRB3, ADGRD1, ADGRL3, ADH1B, ADH1C, ADIRF, AEBP1, AGFG2, AGR2, AGRN, AGT, AGTR1, AIF1L, AJUBA, AK5, AKAP19, AKR1C1, AKR1C2, AKR1C3, ALDH1A1, ALDH1A2, ALDH1A3, ALDH1B1, ALDH1L2, ALDH3A2, ALDH9A1, ALDOC, ALKAL2, ALOX15B, ALOX5AP, ALPK2, ALPL, ALX4, AMIGO2, ANG, ANGPT2, ANGPTL1, ANK2, ANKH, ANKRD35, ANKRD36C, ANO1, ANTKMT, ANTXR1, ANXA2R, AOPEP, AOX1, APBB1IP, APBB2, APCDD1L, APOC1, APOD, APOE, APOL4, AQP1, ARC, ARFGAP1, ARHGAP1, ARHGAP15, ARHGAP20, ARHGAP29, ARHGAP31, ARHGAP32, ARHGAP6, ARHGEF17, ARHGEF19, ARHGEF28, ARL4C, ARL4D, ARL6IP1, ARL9, ARMC9, ARNT2, ARSI, ARSL, AS3MT, ASIP, ASPA, ASPHD1, ASPN, ATAD3B, ATF3, ATOH8, ATP10A, ATP1B2, ATP5F1D, ATP5IF1, ATP5MC1, ATP5MC3, ATP5ME, ATP5MG, ATP5MJ, ATP5MK, ATP5PB, ATP5PD, ATP5PF, ATP8B4, ATXN1, B4GALNT1, B4GALT2, B4GAT1, BAIAP2L1, BATF2, BCAT1, BCHE, BCL3, BDKRB1, BDKRB2, BDNF, BEX2, BGN, BICDL2, BIN1, BIRC3, BIRC5, BMP4, BMP5, BMP7, BMP8B, BMPER, BMPR1B, BNIP3, BOC, BOLA2-SMG1P6, BTBD19, BTG1, BTG2, C11orf96, C11orf98, C16orf89, C17orf58, C1QTNF1, C1QTNF2, C1QTNF3, C1QTNF4, C1QTNF6, C1orf167, C1orf21, C1orf226, C2, C3, C3orf80, C4A, C4B, C4orf36, C5orf46, C7, CA9, CAB39L, CACNA1C, CACNA1H, CACNB4, CADM1, CADM3, CADPS, CALB2, CALCRL, CAMK1, CAMK2A, CAP2, CAPN6, CAPS2, CARD9, CASP1, CAVIN4, CBFA2T3, CBR3, CCDC3, CCDC69, CCDC80, CCL11, CCL13, CCL14, CCL19, CCL2, CCL21, CCL5, CCL7, CCL8, CCN2, CCN3, CCN4, CCN5, CCR10, CD177, CD248, CD302, CD34, CD36, CD38, CD40, CD47, CD70, CD74, CDA, CDC42EP2, CDC42EP3, CDC42EP4, CDH11, CDH15, CDH2, CDH24, CDK15, CDK5R1, CDKL5, CDKN1A, CDKN1C, CDKN2C, CDO1, CDON, CEBPA, CEBPD, CELSR1, CEMIP, CEMIP2, CENPA, CENPB, CENPK, CENPP, CEP170B, CERS4, CFAP263, CFAP410, CFB, CFD, CFH, CH25H, CHADL, CHEK2, CHI3L1, CHI3L2, CHL1, CHPF, CHRDL1, CHRDL2, CHRFAM7A, CHST6, CHSY3, CILP2, CKAP4, CKB, CKS1B, CLCF1, CLDN11, CLDN15, CLDN23, CLEC14A, CLEC2D, CLEC3B, CLIC2, CLMB, CLMN, CLSTN2, CLSTN3, CLTCL1, CLU, CMKLR2, CMTM4, CMTM8, CNN1, CNTFR, CNTN3, COA8, COL10A1, COL11A1, COL12A1, COL14A1, COL15A1, COL16A1, COL18A1, COL1A1, COL1A2, COL21A1, COL24A1, COL27A1, COL3A1, COL4A1, COL4A2, COL4A3, COL4A4, COL4A6, COL5A1, COL5A2, COL5A3, COL6A1, COL6A2, COL6A3, COL6A5, COL6A6, COL7A1, COL8A1, COL8A2, COL9A2, COL9A3, COLEC11, COLGALT2, COMP, CORIN, CORO1C, CORO2B, CORO6, COXFA4L2, CP, CPB1, CPE, CPEB1, CPED1, CPM, CPVL, CPZ, CR1L, CRABP1, CREB3L1, CRIP1, CRLF1, CRYGN, CSDC2, CSF1, CSMD2, CSN3, CSRNP1, CST1, CST2, CST3, CST7, CSTA, CTHRC1, CTIF, CTSB, CTSC, CTSF, CTSH, CTSS, CUTC, CXCL1, CXCL10, CXCL11, CXCL12, CXCL13, CXCL14, CXCL2, CXCL6, CXCL8, CXCL9, CYFIP2, CYGB, CYP11A1, CYP19A1, CYP26A1, CYP27A1, CYP7B1, CYRIA, CYS1, DACH1, DACT1, DBX2, DCLK1, DCLK2, DCX, DEFB1, DEPP1, DEPTOR, DERL3, DES, DGKI, DIO2, DIO3, DIRAS1, DIRAS3, DKK1, DKK2, DLK1, DLX1, DLX5, DMRT2, DMRT3, DNAJA1, DNAJB1, DNAJC25-GNG10, DNLZ, DOCK5, DOP1B, DPT, DPYS, DPYSL3, DRC11, DRD4, DSC2, DSG2, DSP, DUOX1, DUOXA1, DUSP5, DYNLRB2, DZIP1L, EBF1, EBF2, ECEL1, ECRG4, EDA, EDNRA, EDNRB, EFCC1, EFEMP1, EFNA5, EGFLAM, EGFR, EGLN3, EGR1, EGR2, EIF4A3, EIF4EBP3, ELANE, ELL3, ELN, ELOVL2, ELOVL3, EMB, EMID1, EMILIN2, ENAH, ENGASE, ENHO, ENO1, ENO2, ENPP1, ENPP2, ENPP5, ENPP6, ENTPD3, ENTPD7, ENTREP2, EPHA7, EPHB6, EPHX1, EPHX2, EPYC, ERG, ERMN, ERO1A, ETNK2, EVC, EVI2A, EXOC3L1, EXOC3L4, EYA2, EYA4, F10, F13A1, F2RL1, FABP1, FABP4, FAH, FAIM2, FAM107A, FAM13C, FAM162B, FAM168A, FAM174C, FAM180B, FAM184A, FAM20A, FAM227A, FAM43A, FAM43B, FAP, FARP1, FAT3, FAXDC2, FBLN5, FBLN7, FBN1, FBN2, FBXL22, FBXO32, FCGRT, FGD3, FGD6, FGF1, FGF10, FGF13, FGF2, FGF7, FGF9, FGFR4, FGFRL1, FGL2, FHL1, FHOD3, FIBCD1, FLNA, FLNB, FMC1, FMNL3, FMO1, FMO2, FN1, FNDC1, FNDC5, FNTB, FOS, FOSB, FOXF1, FOXP4, FREM1, FRK, FRMD3, FRY, FTSJ1, FXYD1, FXYD2, FXYD6, FZD1, FZD10, FZD4, FZD6, G0S2, GABRA2, GABRB2, GADD45B, GADD45G, GAL, GALE, GALNT1, GALNT10, GALNT12, GALNT16, GALNT17, GALNT3, GALNT5, GAN, GAREM1, GASK1B, GATA3, GBP4, GCSH, GDF10, GDF15, GFRA1, GHR, GIMAP2, GJA1, GJA5, GJB2, GJC1, GLA, GLB1L, GLDN, GLI1, GLIPR1L2, GLIS3, GLRB, GMIP, GNA14, GNAO1, GNB3, GOLGA3, GOLGA6L9, GOLGA8N, GOLM1, GPAT3, GPC2, GPC3, GPER1, GPR173, GPR174, GPRC5A, GPX3, GREM1, GREM2, GRIN2D, GRK5, GRP, GSAP, GSDMB, GSN, GSTM1, GSTM3, GSTM5, GTF2B, GUCY1A2, GXYLT2, GYG2, GYS1, H2AX, H3C2, HAAO, HAPLN1, HAS1, HECW1, HEY1, HEY2, HGF, HIBADH, HIP1, HLF, HMGA2, HMGB3, HOPX, HOXA11, HOXB5, HOXC5, HPSE2, HSD11B1, HSD11B2, HSD17B2, HSD17B6, HSD17B8, HSF2BP, HSPA6, HSPB2, HSPB6, HSPB7, HSPB8, HTR2A, HYDIN, ICAM1, ICAM2, ICAM4, IDH2, IDO1, IER2, IFI30, IFIT2, IFITM1, IFNGR1, IGF1, IGF1R, IGF2BP2, IGFBP3, IGFBP4, IGFBP6, IGFL2, IGFL3, IGSF10, IL11, IL11RA, IL15RA, IL17RD, IL18BP, IL21R, IL33, IL33R, IL34, IL3RA, IL6R, IL6ST, IL7, ILRUN, INHBA, INMT, INPP4B, INPP5F, INPPL1, INSC, IQCN, IRAG1, IRF1, IRF4, IRF8, ISL1, ISOC1, ITGA1, ITGA10, ITGA11, ITGA3, ITGA5, ITGB2, ITGB5, ITGBL1, ITIH5, ITM2A, IZUMO4, JAKMIP2, JCAD, JPH2, JUN, JUNB, KANK4, KAZALD1, KAZN, KCNA1, KCND2, KCND3, KCNIP1, KCNJ6, KCNMA1, KCNMB2, KCNN3, KCNN4, KCTD15, KIAA0408, KIAA1217, KIAA1549L, KIF1C, KIF23, KIF26B, KIF3C, KIFC2, KIFC3, KIT, KLF4, KLHDC7B, KLHL13, KLHL17, KLHL3, KLHL4, KLK1, KLK4, KLRD1, KRT14, KRT15, KRT17, KRT222, KRT5, KRT6A, L3MBTL4, LAG3, LAMA2, LAMC1, LAMC3, LAMP5, LAP3, LBP, LDB2, LEF1, LEPR, LGALS1, LGR5, LHFPL6, LHX8, LIFR, LIPG, LITAF, LMO3, LMO7, LONRF2, LONRF3, LOX, LOXL2, LPAR4, LPL, LRATD1, LRFN5, LRRC1, LRRC15, LRRC17, LRRC2, LRRC3, LRRC75A, LRRN4CL, LSP1, LTBP4, LUZP2, LY6K, LYNX1, LYVE1, LYZ, LZTS1, MAB21L1, MAFF, MAMDC2, MAN1C1, MANSC1, MAOB, MAP1LC3C, MAP3K7CL, MAP4, MAPK10, MAPK11, MAPK12, MAPK8IP3, MARCO, MARVELD1, MASP1, MAST2, MATN2, MATN3, MBP, MCAM, MCTP1, MDFI, MEAK7, MECOM, MEDAG, MEGF10, MEGF6, MEI1, MEIS3, MEST, METRN, MFAP3L, MFAP4, MGP, MGST1, MICAL2, MICOS10, MICOS13, MINDY2, MISO1, MMP10, MMP11, MMP14, MMP15, MMP23B, MMP27, MMP7, MMP9, MNMIP1, MPP3, MPPED2, MRC1, MROH1, MSMB, MSRB3, MT-ATP6, MT-CO1, MT-CO3, MT-ND2, MT-ND4, MT-ND5, MT-ND6, MT1A, MT1E, MT1G, MT1M, MT1X, MTCL1, MTLN, MTSS2, MUC1, MUC12, MUC5AC, MUC6, MUCL1, MUSK, MX1, MYC, MYH11, MYH9, MYL9, MYLIP, MYLK, MYO10, MYO1D, MYO5A, MYO9B, MYOC, MYOM2, N4BP2L1, NAALAD2, NALCN, NAMPT, NANOS3, NAV2, NBPF20, NCOA7, NCOR2, NCS1, NDRG2, NDRG4, NEDD4L, NEFH, NENF, NET1, NETO1, NFIA, NFIB, NFKBIA, NGF, NGFR, NHLRC4, NIBAN1, NIBAN2, NKAIN4, NKD1, NKD2, NKX2-3, NKX3-1, NKX3-2, NLGN1, NLRC5, NOS1AP, NOTCH1, NOTCH2NLA, NOTCH2NLB, NOTCH3, NOTUM, NOVA1, NOX4, NPIPB4, NPNT, NPPC, NPR1, NR1H3, NR2F1, NR4A1, NR4A2, NRCAM, NREP, NRG2, NRIP2, NRIP3, NRN1, NRP2, NRXN2, NSD2, NSG1, NT5DC2, NTM, NTRK1, NTRK2, NTRK3, NUAK1, NUDT7, NXN, OAF, OASL, OCIAD2, OGN, OLFM1, OLFML2A, OLFML2B, OMG, OSBPL3, OSBPL6, OSBPL7, OSR1, OXR1, P2RY1, P2RY14, P3H2, P4HA3, P4HB, PAK3, PALLD, PAMR1, PAQR5, PAWR, PCDH18, PCED1B, PCOLCE2, PCSK1, PCSK6, PCSK7, PCYOX1, PDE1C, PDE4C, PDE5A, PDE7A, PDE7B, PDGFC, PDGFD, PDGFRB, PDK1, PDK4, PDLIM5, PDLIM7, PDPN, PDZD2, PEAR1, PECAM1, PEG10, PENK, PF4V1, PFKFB4, PGC, PGF, PGM2L1, PGM5, PHGR1, PHKA2, PHOSPHO2, PHYHD1, PHYHIP, PI16, PIANP, PID1, PIK3CD, PIR, PJVK, PKM, PLA1A, PLA2G2A, PLA2G2C, PLA2G4A, PLA2G5, PLA2G7, PLAAT4, PLAC8, PLAC9, PLBD1, PLCG2, PLEC, PLEKHA6, PLEKHG4B, PLEKHN1, PLN, PLOD2, PLP1, PLPP1, PLPP3, PLPP4, PLTP, PLXNA2, PLXNA3, PLXNA4, PMEPA1, PNMA8A, PNRC1, PODNL1, PODXL2, POLM, PON3, POSTN, POU2AF3, PPARG, PPEF1, PPFIA4, PPFIBP1, PPL, PPP1R13L, PPP1R14B, PPP1R15A, PRAG1, PRAP1, PRCD, PREX2, PRG4, PRKAA2, PRKAB2, PRKAR2B, PRNP, PROCR, PROS1, PRR5L, PRRT1, PRSS12, PRSS36, PRSS53, PRXL2A, PSORS1C1, PTCH1, PTCH2, PTGDS, PTGER1, PTGER4, PTGES, PTGFR, PTGIS, PTK7, PTP4A1, PTPN14, PTPRD, PTPRF, PTPRN2, PTX3, PWP2, PXDN, PYCR1, PYHIN1, QPRT, QRICH2, RAB15, RAB31, RAB3B, RAC3, RAI14, RAMP2, RAMP3, RANBP3L, RARRES1, RASAL2, RASD1, RASEF, RASGRF2, RASL11A, RASL12, RASSF3, RASSF4, RASSF7, RBP5, RCSD1, RDH10, REG1A, REG4, RELN, RENBP, REP15, RET, RFLNA, RFLNB, RFX8, RGL1, RGMA, RGPD3, RGS4, RHOBTB1, RHOJ, RHOU, RIN2, RNASE1, RNASE4, RNASET2, RND1, RNF144A, RNPEPL1, ROR1, RPS10-NUDT3, RRAD, RSPO3, RUNX1, RUNX2, S100A13, S100A2, S100A8, S100A9, S100P, S1PR1, SAA1, SAA2, SALL4, SAMD14, SBSPON, SCARA3, SCARA5, SCARF2, SCD, SCGB2A2, SCGB3A1, SCN4B, SCN7A, SCN8A, SCPEP1, SCRG1, SCT, SCUBE1, SCUBE3, SCX, SDC1, SDC3, SEC11C, SEC16B, SELENBP1, SELENOP, SEMA3E, SEMA4A, SEMA6A, SEMA7A, SERINC2, SERP2, SERPINA3, SERPINA5, SERPINB9, SERPINE1, SERPINE2, SERPINF2, SERPINH1, SERTAD1, SERTAD4, SFRP1, SFRP4, SGCE, SGIP1, SH3KBP1, SH3PXD2A, SHB, SHE, SHISA2, SHISAL1, SHROOM2, SIPA1L1, SIPA1L3, SIX2, SIX3, SLC16A14, SLC16A3, SLC16A4, SLC16A8, SLC17A7, SLC17A9, SLC22A15, SLC22A3, SLC24A2, SLC26A5, SLC26A6, SLC2A1, SLC35A1, SLC35G2, SLC38A1, SLC38A4, SLC38A5, SLC40A1, SLC41A2, SLC4A3, SLC51A, SLC5A3, SLC66A2, SLC66A3, SLC6A6, SLC7A2, SLC9A7, SLC9A9, SLCO2B1, SLIT2, SLIT3, SLPI, SLX4, SMAD3, SMCO2, SMIM1, SMIM41, SMPDL3A, SMYD3, SNAP25, SNCG, SNX25, SOCS1, SOCS3, SOD3, SORBS1, SORBS2, SORT1, SOX11, SOX15, SOX6, SOX9, SP5, SP6, SPAG4, SPAG8, SPARC, SPECC1, SPEG, SPHK1, SPINK1, SPOCD1, SPOCK1, SPON2, SPP1, SPRED3, SPRY1, SPRY2, SPTLC3, SQOR, SRPX, SSBP2, ST6GAL2, ST6GALNAC5, ST8SIA2, STAR, STARD4, STC1, STC2, STEAP4, STK10, STK38L, STMN2, STOM, STUM, STX11, STX1A, STX1B, SUGCT, SULF1, SULF2, SULT1A1, SULT1C4, SUMO4, SVEP1, SYBU, SYCE1, SYCE1L, SYNDIG1, SYNJ2, SYNPO, SYT7, SYTL2, TAC1, TAC3, TAFA2, TAFA5, TAGLN, TANC2, TBC1D1, TBC1D2, TCEAL5, TCEAL7, TCF21, TCF7, TCF7L2, TCIM, TCN2, TEKT3, TENM3, TENM4, TENT5A, TEX11, TFAM, TFF1, TFF2, TFF3, TFPI, TFPI2, TGFB1I1, TGFBI, TGFBR3, THBS2, TIAM2, TIMP1, TIMP4, TIPE3, TK1, TKFC, TLCD3A, TLL1, TLR5, TMBIM4, TMEFF1, TMEM100, TMEM132A, TMEM140, TMEM150C, TMEM158, TMEM163, TMEM176A, TMEM176B, TMEM205, TMEM238, TMEM255B, TMEM266, TMEM35A, TMEM35B, TMEM37, TMEM59L, TMEM92, TMEM97, TMOD1, TMT1A, TNC, TNFAIP2, TNFAIP6, TNFRSF10D, TNFRSF12A, TNFRSF19, TNFRSF1B, TNFRSF25, TNFRSF4, TNFRSF8, TNFRSF9, TNFSF10, TNFSF13B, TNFSF14, TNFSF4, TNK1, TNK2, TNN, TNNC2, TNNT3, TNS3, TNXB, TPM1, TPM2, TPM4, TPPP3, TPST2, TRABD2A, TRAK1, TRAK2, TRAPPC14, TREM1, TREM2, TRERF1, TREX1, TRIL, TRIM46, TRIM47, TRIM59, TRIM9, TRMT9B, TRNP1, TRPA1, TRPC4, TRPM4, TSLP, TSPAN11, TSPAN33, TSPAN8, TSPOAP1, TTN, TTR, TTYH2, TUBB4B, TVP23A, TWIST2, TXNIP, U2AF1, UBD, UBE2QL1, UBE2S, UCHL1, UCN2, UHRF1, UNC5B, UQCRHL, USP31, USP53, VANGL1, VASH1, VASN, VCAN, VEGFD, VEPH1, VIPR2, VIT, VMO1, VMP1, VSIR, VSNL1, VSTM2A, VWCE, WARS1, WFDC3, WNT10B, WNT11, WNT2B, WNT5B, WNT7B, XIRP1, XPNPEP2, YEATS2, YKT6, ZBTB16, ZC2HC1C, ZDHHC14, ZDHHC15, ZFP36, ZFP36L2, ZFP92, ZNF117, ZNF154, ZNF331, ZNF365, ZNF385A, ZNF469, ZNF483, ZNF514, ZNF532, ZNF587, ZNF727, ZNF814, ZNF875, ZNF93, ZNF98, ZNRD2, ZSWIM4
